Gene lists read by software from the paper's tables and supplementary files (Rummagene). Names were converted to human gene symbols, whatever the organism studied; row order is not kept.

Genes (15): IL7 IL9 CCL5 IL17A IL13 VEGFA IL4 CXCL10 IL15 IL5 IL2 CCL2 IL1RN IL10 IL6
Column: bcj201597a.nxml--Soluble_mediator
Caption: and healthy co-cultures, we found a different and significant expression of several soluble mediators (**Table 1**)  Comparison of the expression of soluble mediators in co-cultures of CD34+ and healthy ECFC and co-cultures of CD34+ and MDS ECFC (analysis after 48 h). The P-value indicates the statistical significanceIL-1βIL-8IFN-γTNF-αPDGF-bbVEGFRANTESG-CSFGM-CSFIP-10IL-5IL-15IL-17IL-9MIP-1βIL-2IL-4IL-10IL-13IL-1raEotaxinMIP-1αFGFMCP-1IL-6IL-7IL-12 (p70)

Paper: PMC4670949
